Source: Rummagene, which extracts columns of genes from supplementary tables. Genes are given as human symbols even where the study used another organism, and not in the table's order.

Genes (16): FAU RPS13 RPS15 RPS16 RPS17 RPS18 RPS19 RPS20 RPS21 RPS23 RPS24 RPS25 RPS26 RPS27 RPS28 RPS29
Column: SMLL-21-2503399-s001.docx-17-Ref_No

Paper: PMC12177864
